Paper: PMC5896562 (part 17 of 67)
Gene lists read by software from the paper's tables and supplementary files (Rummagene). Names were converted to human gene symbols, whatever the organism studied; row order is not kept.

Column: NIHMS882515-supplement-Supp_Table_4.xlsx-GSEA_Genesets_Analyzed-CYP27A1
Caption: to annotate differentially enriched biological pathways (Fig. 2b, c, Extended Data Fig. 4, and **Supplementary Table 4a–f**)
Genes (1777): AAAS, ABCA2, ABCA8, ABCD1, ABCE1, ABR, ACADS, ACKR3, ACO1, ACSF2, ACSL1, ACSL4, ACTG2, ACTN4, ACTR3, ACVR2A, ACVR2B, ACY1, ADA, ADAM10, ADAM19, ADAM9, ADAMTS13, ADAR, ADCY3, ADCY7, ADCY9, ADD1, ADD3, ADGRG6, ADH5, ADSS2, AEBP1, AGAP1, AGAP4, AGER, AGO2, AGRN, AGTPBP1, AHNAK, AHSA1, AIMP2, AIP, AK1, AK2, AK4, AKAP13, AKAP7, AKAP8, AKR1B1, AKT1, ALAD, ALDH3A2, ALDH6A1, ALDH8A1, ALDH9A1, ALG1, ALG13, ALG3, ALG6, ALMS1, AMBRA1, AMD1, AMIGO1, AMIGO2, ANAPC10, ANGPT1, ANKRD27, ANKRD44, ANKS1A, ANP32A, ANP32B, ANXA2, AP1S2, APBA2, APBB2, APOBEC3B, APOBEC3C, APOL2, ARAF, ARAP2, ARF3, ARFGEF2, ARFIP1, ARHGAP26, ARHGAP32, ARHGAP35, ARHGDIA, ARHGEF10L, ARHGEF26, ARHGEF3, ARHGEF9, ARIH1, ARL16, ARL6IP1, ARL8A, ARMCX6, ARNT, ARSD, ARSJ, ASAH1, ASIC1, ASIC4, ASL, ASNS, ASPM, ASPRV1, ASRGL1, ASTN2, ATE1, ATF2, ATF3, ATF5, ATF7IP, ATM, ATOX1, ATP11A, ATP11B, ATP13A2, ATP13A3, ATP1A1, ATP1B1, ATP2A2, ATP2A3, ATP5MC2, ATP5PB, ATP6AP1, ATP6V0A2, ATP6V0C, ATP6V0E2, ATP6V1B2, ATP7A, ATR, ATXN2, AURKB, AZGP1, B4GALT1, B4GALT2, B4GALT6, BACE2, BAD, BAG5, BBC3, BCAR1, BCAS1, BCL2, BCL2L1, BCL2L11, BCL6, BDH1, BDH2, BEND7, BFAR, BHLHE41, BICC1, BIN1, BIRC3, BLM, BLVRA, BMAL1, BMPR1A, BNIP1, BNIP2, BNIP3, BNIP3L, BPHL, BRCA2, BTG3, BUB1, BUB1B, C11orf24, C19orf53, C1GALT1, C1R, C2orf69, C5orf22, C5orf34, C9orf85, CA12, CA2, CA5B, CAD, CADM4, CALM2, CALR, CAMK1, CAMK2D, CAMSAP2, CANT1, CANX, CAP1, CAP2, CAPG, CAPN3, CAPNS1, CAPRIN1, CAPZA1, CASP10, CASP7, CASP8, CAST, CBFB, CBL, CCDC22, CCDC50, CCN1, CCNB1, CCNB2, CCNG1, CCNH, CCNL1, CCNT1, CCT2, CCT5, CCT8, CCZ1, CD207, CD2BP2, CD55, CD74, CD83, CD9, CDC14A, CDC14B, CDC20, CDC23, CDC25A, CDC25C, CDC34, CDC37, CDC42BPA, CDC42BPB, CDC42EP1, CDC42EP3, CDC42EP4, CDH12, CDH2, CDH3, CDK1, CDK2, CDK2AP1, CDK4, CDK6, CDK7, CDKN2A, CDS1, CEBPB, CEBPD, CENPA, CENPF, CENPN, CENPU, CEP170B, CEPT1, CERS1, CERS2, CERT1, CFAP20, CHAF1A, CHAF1B, CHD2, CHEK1, CHEK2, CHPT1, CHST15, CHSY1, CHUK, CILK1, CITED2, CKAP2, CKAP5, CKB, CKS1B, CKS2, CLASP1, CLCN6, CLDN7, CLIC1, CLTB, CLTCL1, CLTRN, CMPK2, CNN2, CNN3, CNOT12, CNOT2, CNOT9, COA3, COL11A1, COL11A2, COL24A1, COL2A1, COL3A1, COL5A2, COL6A1, COL6A2, COL9A3, COPB2, CORO2A, COTL1, COX11, COXFA4L2, CPE, CPEB3, CPPED1, CRAT, CREG1, CRIP1, CRK, CROT, CRYL1, CRYZ, CRYZL1, CS, CSE1L, CSF1, CSK, CSNK1G2, CSNK2A1, CSRP1, CSRP2, CSTF2, CTNNA1, CTNNA3, CTNNAL1, CTNNBL1, CTNS, CTPS1, CTSH, CTSL, CTTN, CTTNBP2, CXADR, CXCR4, CYBRD1, CYC1, CYP20A1, CYP4V2, CYRIA, DAAM1, DAB2IP, DACH1, DAD1, DAG1, DAPK3, DAXX, DAZAP1, DBF4, DBNDD1, DBNL, DBP, DCAF13, DCC, DCP1B, DCTD, DCTPP1, DDI2, DDIAS, DDIT3, DDIT4, DDX19A, DDX20, DDX39B, DDX3X, DDX49, DDX5, DENND1B, DENND4B, DEXI, DGUOK, DHCR7, DHFR, DHX38, DHX9, DIP2C, DLAT, DLC1, DLG4, DLX5, DMD, DNAAF10, DNAAF3, DNAAF5, DNAJA1, DNAJB2, DNAJC10, DNAJC3, DNAL4, DNM3, DOCK4, DOP1A, DPM2, DPYD, DPYSL2, DPYSL3, DRAM1, DRC4, DSC2, DST, DTNBP1, DTWD1, DTX4, DUSP1, DUSP10, DUSP2, DUSP22, DUSP3, DUSP5, DUSP7, DYNLL1, E2F1, E2F2, E2F4, ECSIT, ECT2, EDNRB, EEF1A1, EEF1D, EEPD1, EFHD1, EFNA1, EFNB2, EFNB3, EGLN3, EGR1, EGR2, EHBP1, EI24, EIF2A, EIF2AK2, EIF2AK4, EIF2D, EIF3D, EIF3E, EIF3F, EIF3G, EIF3J, EIF4A1, EIF4A3, EIF4G3, EIF5, EIF5B, ELAVL4, ELF1, ELK4, ELL2, ELMO3, ELOVL6, EMD, EMID1, EMP2, ENAH, ENDOD1, ENG, ENO1, ENO2, ENPP1, ENPP2, EPB41L1, EPDR1, EPHX1, EPM2A, EPRS1, ERBB2, ERBB3, ERCC1, ERCC2, ERCC5, ERCC8, ERICH1, ERMP1, ERP44, ERRFI1, ERVMER34-1, ESRP1, ESYT1, ETFA, ETFDH, ETS1, ETV5, EVI2A, EVPL, EXO1, EXOC7, EXOSC1, EXT2, EXTL2, EZH2, F12, F3, FAAP20, FABP5, FAF1, FAIM, FAM110C, FAM169A, FAM181B, FAM3C, FANCI, FAR2, FASTK, FBN1, FBXO3, FBXO6, FBXW2, FBXW8, FCF1, FDPS, FEN1, FGF12, FGF13, FGF2, FGF7, FGFR1, FGFR3, FGFR4, FHL1, FITM2, FKBP14, FKBP3, FKBP5, FMNL2, FN1, FNBP1, FNDC3B, FOS, FOSL1, FOXJ2, FOXK2, FOXO1, FOXO3, FOXO4, FRS2, FST, FSTL1, FXN, FXR1, FXYD5, FYB1, FYN, FZD2, FZD7, G2E3, G3BP1, GAB1, GABRQ, GADD45A, GADD45G, GALM, GALNT7, GAPDH, GAS6, GBE1, GBF1, GBP2, GCH1, GCLC, GCLM, GDF10, GDPD1, GEMIN2, GEMIN7, GFER, GFOD1, GFUS, GGA2, GGCT, GIT2, GJA1, GJA3, GJB2, GLA, GLCCI1, GLO1, GLRB, GLRX2, GLUD1, GMNN, GMPR2, GNAI1, GNAI2, GNAS, GNAZ, GNE, GNG2, GNG5, GNL1, GNL2, GOLGA4, GOLGA8B, GOLGB1, GOSR2, GOT2, GPAM, GPAT4, GPATCH4, GPC6, GPD1, GPI, GPLD1, GPS1, GPX1, GPX3, GRB2, GRIK3, GRSF1, GSDME, GSK3B, GSN, GSS, GSTM1, GSTM4, GTF2F1, GTF2F2, GTF2H1, GTF2H3, GUK1, GUSB, GYS1, H1-6, H2AC15, H2AX, H2AZ1, H2BC17, H2BC21, H2BC3, H2BC9, H3C4, H4C2, H4C4, H4C8, H4C9, HACD2, HAUS2, HAUS3, HBD, HCFC2, HCLS1, HDAC1, HDAC4, HDAC5, HDLBP, HEATR1, HERC5, HERC6, HERPUD1, HES6, HEXIM1, HEXIM2, HEY1, HFE, HGS, HIC2, HINFP, HIPK2, HIPK3, HK1, HLA-B, HLA-DMA, HLA-DPB1, HLA-E, HLA-F, HMG20A, HMGA1, HMGB2, HMOX1, HMSD, HNRNPA1, HNRNPAB, HNRNPK, HNRNPLL, HNRNPU, HNRNPUL1, HOXA10, HPS4, HRAS, HSD17B4, HSF1, HSP90AA1, HSP90AB1, HSPA2, HSPA4L, HSPA8, HSPB1, HSPD1, HSPE1, HSPG2, HSPH1, HTT, HYOU1, HYPK, ICA1L, ID1, ID2, ID3, ID4, IDE, IDH2, IDH3B, IDI1, IER5, IFI30, IFI44, IFIT1, IFIT2, IFITM2, IFNGR1, IFNGR2, IFT46, IGF1R, IGF2R, IGFBP2, IGFBP4, IGFBP7, IKBKE, IKBKG, IL17RA, IL1RAP, IL4R, IL6ST, ILF2, IMPA2, INCENP, INHA, INO80D, INPPL1, INSIG2, INTS1, INTS11, IQGAP1, IRAK1, IRF1, IRF2BPL, IRF9, IRX3, ITFG2, ITGA1, ITGA2, ITGA4, ITGA5, ITGA6, ITGB3, ITGB8, ITPR1, ITPR3, IVD, JADE2, JADE3, JAG1, JAG2, JAM3, JPT1, JRK, JTB, JUN, KANK1, KAT6A, KAT6B, KATNA1, KATNB1, KAZN, KCNAB2, KCNAB3, KCNE4, KCNIP2, KCNJ8, KCNN4, KCNQ5, KCTD7, KDM8, KEL, KHDRBS3, KIAA0930, KIF18A, KIF20A, KIF21A, KIF2C, KIF3B, KIF3C, KIF4A, KIF5A, KIFC3, KIN, KIT, KLF10, KLF11, KLF12, KLF6, KLF9, KLHL2, KLHL24, KRABD3, KRIT1, KRT18, KSR1, LAMA1, LAMA4, LAMB1, LAMC3, LAMP2, LAPTM5, LARGE1, LARP7, LASP1, LCLAT1, LDLRAD4, LEPR, LEPROT, LETMD1, LGALS1, LGALS3, LGALS8, LHFPL2, LHFPL6, LIAS, LIG4, LIMA1, LIMK1, LIMS1, LIPA, LLGL1, LMAN1, LMO4, LONP1, LONP2, LPCAT1, LPIN1, LPP, LRCH4, LRP1, LRP4, LRPAP1, LRR1, LRRC1, LSM14A, LSM3, LSM5, LTBP1, LUM, LY6E, LYN, LYPLA1, LYPLA2, MACIR, MAFF, MAFK, MALT1, MAMDC2, MAN2A2, MANBA, MAP1B, MAP1LC3A, MAP1S, MAP2K1, MAP2K2, MAP2K3, MAP3K1, MAP3K11, MAP3K12, MAP3K5, MAP3K8, MAP4, MAP4K1, MAP4K2, MAP4K4, MAPK1, MAPK10, MAPK11, MAPK14, MAPK3, MAPK6, MAPK7, MAPK8IP3, MAPK9, MAPKAPK3, MARCKS, MARS2, MAST2, MASTL, MAT2A, MATR3, MAX, MBD2, MBNL2, MBNL3, MBP, MBTPS1, MC1R, MCAM, MCCC1, MCL1, MCM2, MCM3, MCM5, MCM6, MDC1, MDFI, MDM2, MED11, MED13, MED17, MED24, MED31, MET, METTL1, MFF, MFGE8, MFN2, MGAT4B, MGME1, MIB2, MICA, MICAL1, MIDEAS, MIF, MINDY3, MINPP1, MKRN1, MLKL, MLLT10, MLLT3, MLXIP, MMD, MNAT1, MNS1, MNT, MOB3B, MOBP, MOGS, MORC2, MORC4, MPP7, MPPED2, MRE11, MRPL28, MRPL41, MRPS12, MRPS33, MRTO4, MSH6, MSRA, MSTO1, MSX1, MT1A, MT1F, MTA3, MTERF1, MTHFD1, MTHFD2, MTIF2, MTMR2, MTMR7, MTOR, MTX1, MUS81, MXI1, MXRA7, MYB, MYBBP1A, MYBL2, MYC, MYD88, MYEF2, MYLK, MYO10, MYO6, N4BP1, NAA10, NAB2, NADSYN1, NANS, NAP1L1, NAP1L2, NASP, NBL1, NBN, NCAPG2, NCDN, NCK2, NCKAP5, NCKIPSD, NCOA1, NCOA3, NCOA4, NDE1, NDFIP1, NDFIP2, NDN, NDRG1, NDRG4, NDUFA1, NDUFA2, NDUFA8, NDUFA9, NDUFB8, NDUFC1, NDUFS1, NDUFS6, NECAB3, NECTIN1, NECTIN2, NEDD9, NEK2, NEK3, NEK4, NEK6, NELFCD, NELL2, NEMP1, NES, NET1, NF1, NF2, NFIL3, NFIX, NFKB1, NFKBIA, NFKBIE, NFYC, NID2, NIN, NIPAL3, NKAIN4, NLE1, NLK, NME1, NME4, NMT1, NNT, NOA1, NOD2, NOG, NOP10, NOP14, NOTCH2, NOTCH3, NPLOC4, NPM1, NPR3, NR0B1, NR2F2, NR3C1, NR4A1, NR4A3, NRAS, NRCAM, NRG4, NRP1, NRP2, NSL1, NT5C, NT5DC2, NTHL1, NTN1, NUAK1, NUCKS1, NUDC, NUDCD2, NUMA1, NUP188, NUP214, NUP62, NUP93, NXPE3, OBSCN, OCLN, OGT, OIP5, ORAI1, ORC4, ORMDL1, OSBPL1A, OSBPL6, OSR2, OXSM, P4HA1, P4HB, PA2G4, PABPC4, PABPN1, PACSIN2, PAGE1, PAICS, PAK1, PAK3, PAM, PAM16, PARD6A, PARD6B, PAWR, PBRM1, PBX1, PBX3, PCBP2, PCDH17, PCDH7, PCDH9, PCF11, PCK2, PCLAF, PCM1, PCMTD1, PCNA, PCNP, PCNX2, PCSK6, PCYT1A, PDCD10, PDCD11, PDCD4, PDCD6, PDCD6IP, PDE3B, PDE4B, PDE8A, PDGFA, PDGFD, PDGFRA, PDIA2, PDIA3, PDK1, PDK4, PDLIM4, PDPK1, PEA15, PEMT, PER2, PEX1, PEX11A, PEX26, PFKFB3, PFKFB4, PFKP, PFN2, PGF, PGK1, PGM1, PHACTR3, PHB1, PHLDA2, PHLDA3, PHLPP1, PHOSPHO2, PI4KB, PIF1, PIGC, PIGF, PIGH, PIK3AP1, PIK3CA, PIK3CB, PIK3CD, PIK3IP1, PIK3R1, PIK3R2, PIK3R3, PIM3, PIN1, PIN4, PIP4K2A, PITPNC1, PKD2, PKDCC, PKIB, PKN2, PKN3, PLAT, PLCB3, PLCE1, PLCG1, PLD2, PLD3, PLEC, PLEKHA4, PLEKHG2, PLGRKT, PLK1, PLK2, PLK4, PLP1, PLPP3, PLSCR1, PLTP, PLXNA1, PLXNA3, PLXNC1, PM20D2, PMAIP1, PMF1, PNP, PNPLA2, PODXL, POLA2, POLD1, POLD3, POLG, POLH, POLR2B, POLR2E, POLR3C, POLR3H, PON2, POP1, PPA2, PPARD, PPIB, PPIF, PPM1D, PPM1E, PPM1L, PPP1CA, PPP1CB, PPP1CC, PPP1R2, PPP1R7, PPP2R1A, PPP2R2C, PPP2R5B, PPP3CA, PPP3CB, PPP3R1, PPP5C, PPP6R3, PPT1, PRC1, PRDX4, PRDX6, PRELID3B, PREP, PRKAA1, PRKAB1, PRKACA, PRKAR2A, PRKAR2B, PRKCA, PRKCE, PRKRA, PRMT6, PRMT7, PROCR, PROS1, PRPF18, PRPF6, PRPF8, PRR3, PRRC2B, PRRX1, PRSS23, PRUNE2, PSAT1, PSEN1, PSIP1, PSMA2, PSMA3, PSMA4, PSMA5, PSMA7, PSMB1, PSMB3, PSMB5, PSMB6, PSMC4, PSMC6, PSMD1, PSMD10, PSMD11, PSMD12, PSMD13, PSMD14, PSMD4, PSMD7, PSMD8, PSMD9, PSME1, PSMF1, PTCH1, PTDSS1, PTGES3, PTK2B, PTN, PTP4A1, PTPA, PTPN13, PTPN18, PTPN3, PTPRD, PTPRE, PTPRF, PTPRJ, PTPRK, PTPRS, PTPRZ1, PXDN, PXK, PXN, PXYLP1, PYGM, QPRT, R3HDM1, RAB11A, RAB11FIP2, RAB13, RAB14, RAB5C, RABEP1, RABEP2, RABEPK, RABGAP1L, RABGGTB, RAC1, RAD51, RAD51AP1, RAD51B, RAD54L, RALA, RANBP9, RAP1A, RAPGEF1, RARB, RARG, RARRES1, RARRES2, RASAL1, RASD1, RASGRP1, RASSF2, RASSF3, RBBP5, RBKS, RBL2, RBM15B, RBM3, RBM34, RBM38, RBP1, RBPJ, RCCD1, RECQL, REEP1, RELA, RER1, RERE, RERG, RETSAT, RFC5, RFX5, RGL1, RGS10, RGS2, RGS3, RHOA, RHOB, RHOQ, RIDA, RIN2, RIPK1, RIPK2, RIPK4, RIPOR2, RIPPLY3, RNASE4, RNASEH2A, RND3, RNF103, RNF11, RNF14, RNF149, RNF152, RNF4, RNF43, RNF7, ROBO1, ROR1, RPA2, RPA3, RPE, RPGR, RPL13, RPL13A, RPL14, RPL18, RPL18A, RPL22, RPL23, RPL27A, RPL29, RPL3, RPL30, RPL36A, RPL37A, RPL5, RPL7, RPL7A, RPLP1, RPLP2, RPP40, RPS18, RPS27, RPS27A, RPS3A, RPS6KB1, RRAGA, RRAGC, RRAS, RRM1, RRN3, RRP9, RRS1, RSU1, RTN4R, RUNX1, RUVBL2, RWDD3, RYBP, S100A11, S100B, S1PR5, SALL1, SALL4, SAMD1, SAP30, SARM1, SASH1, SCARA3, SCG5, SCNN1D, SCP2, SDC3, SDC4, SDE2, SDHC, SDHD, SEC16A, SEC31A, SEC62, SEL1L3, SELENOP, SELL, SEMA3C, SEMA4B, SEMA7A, SENP6, SERINC2, SERINC3, SERPINA5, SERPINB6, SERPINF1, SERPINH1, SERTAD1, SERTAD2, SETD3, SETDB2, SF3A2, SGMS1, SGSM3, SH2B2, SHMT2, SHOX2, SIGMAR1, SIN3B, SIRPA, SIRT1, SIRT2, SKI, SKIL, SKP1, SLAIN1, SLAMF9, SLC12A2, SLC16A2, SLC16A3, SLC18A1, SLC19A3, SLC24A1, SLC25A17, SLC25A37, SLC25A4, SLC29A1, SLC29A2, SLC2A3, SLC33A1, SLC35A1, SLC38A6, SLC39A14, SLC4A3, SLC5A3, SLC68A1, SLC71A1, SLC75A1, SLC9A1, SLIT2, SMAD2, SMAD3, SMAD7, SMARCA1, SMARCA4, SMARCA5, SMARCE1, SMC1A, SMC4, SMG7, SMIM14, SMU1, SMURF1, SMYD3, SNAP25, SNAPIN, SNRNP40, SNU13, SNX11, SNX17, SOD1, SOD2, SON, SORD, SP1, SPAG5, SPATA13, SPATS2L, SPG11, SPRED1, SPRY2, SREBF1, SRI, SRP72, SRPK1, SRRT, SRSF1, SRSF10, SRSF12, SRSF3, SRSF7, SRXN1, SSBP2, SSH1, SSPN, SSR1, STARD8, STAT1, STAT5B, STBD1, STC1, STING1, STK11, STK17A, STK17B, STK3, STK32B, STOX1, STUB1, STX16, STX18, SUCLA2, SUCLG1, SUDS3, SUFU, SUMF1, SUMO1, SUPT4H1, SUPT5H, SURF1, SURF4, SUV39H1, SYNGR1, SYNJ2BP, TAB1, TACC3, TAF1, TAF1C, TAF5, TAF8, TAOK2, TARDBP, TARS1, TASOR, TASOR2, TBC1D8, TBCB, TBL2, TBPL1, TCF25, TCF3, TCF4, TCF7, TCF7L1, TCF7L2, TCN2, TCOF1, TDG, TENT4A, TENT4B, TEP1, TERF2IP, TFDP2, TFRC, TGFA, TGFB1I1, TGFBR1, TGFBR2, TGFBR3, TGIF1, THAP12, THBS1, TIA1, TIAM2, TIGD3, TIMM44, TIMM8A, TIPARP, TIPIN, TK1, TKTL1, TLE1, TLR3, TM7SF2, TMBIM6, TMED9, TMEM106B, TMEM106C, TMEM134, TMEM141, TMEM147, TMEM178A, TMEM219, TMEM231, TMEM267, TMEM43, TMEM45A, TMT1A, TNC, TNFAIP3, TNFAIP8, TNFRSF10B, TNFRSF14, TNFRSF19, TNFRSF1A, TNFSF10, TNKS, TNRC6B, TOM1L1, TOP2A, TOP2B, TOR1AIP1, TOR1AIP2, TP53, TP53I3, TP73, TPD52, TPD52L1, TPM3, TPRG1L, TRA2A, TRAF1, TRAF2, TRAF3, TRAF4, TRAF6, TRAF7, TRAM1, TRAM2, TRAP1, TRAPPC5, TRIAP1, TRIB1, TRIB3, TRIL, TRIM14, TRIM22, TRIM24, TRIM25, TRIM27, TRIO, TRMT1, TRPS1, TRPV4, TSC2, TSC22D1, TSC22D3, TSPAN8, TSPO, TTC3, TTK, TUBA1A, TUBB, TUBB6, TUT7, TWF2, TXNRD1, TYMS, TYR, UAP1, UBA1, UBAP2L, UBB, UBE2C, UBE2D2, UBE2D3, UBE2D4, UBE2E3, UBE2I, UBE2L6, UBE2S, UBE2V2, UBFD1, UCHL1, UCP2, UCP3, UGDH, UHMK1, UQCC4, UQCRH, USE1, USP33, USP4, USP8, UST, UTP11, UTP23, VBP1, VDR, VEGFA, VEGFB, VKORC1, VLDLR, VMA21, VOPP1, VPS52, VPS72, VSIG10, VTI1A, WASF2, WDR43, WDR6, WFS1, WIPI2, WNK1, WWC1, XBP1, XIAP, XRCC6, XYLT2, YES1, YIPF2, YLPM1, YWHAE, YWHAG, YWHAH, ZBTB18, ZBTB21, ZC3H15, ZDHHC18, ZDHHC7, ZDHHC9, ZER1, ZFP36, ZFR, ZIC1, ZMAT3, ZNF177, ZNF235, ZNF343, ZNF35, ZNF367, ZNF43, ZNF462, ZNF468, ZNF582, ZNF675, ZNF721, ZNF75D, ZNF76, ZNF777, ZNF84, ZNRD2, ZSCAN2, ZSCAN26, ZSCAN31

Column: NIHMS882515-supplement-Supp_Table_4.xlsx-GSEA_Genesets_Analyzed-SUCLG1
Caption: to annotate differentially enriched biological pathways (Fig. 2b, c, Extended Data Fig. 4, and **Supplementary Table 4a–f**)
Genes (1750): ABCA7, ABCB7, ABHD2, ABHD3, ABHD4, ABL1, ACACA, ACADVL, ACAT1, ACD, ACIN1, ACKR3, ACLY, ACP5, ACSL4, ACSS3, ACTG1, ACTL6A, ACTN1, ACVR1, ADA, ADAM23, ADAMTS3, ADCK2, ADCK5, ADCY2, ADCY6, ADCY7, ADD1, ADD2, ADIPOR2, ADISSP, ADPRH, ADRA1A, ADRB2, ADSL, ADSS2, AFAP1L2, AFF2, AFF4, AGA, AGPAT1, AGPAT4, AGRN, AHCTF1, AIMP1, AK1, AK7, AKAP12, AKT2, AKT3, ALAS1, ALCAM, ALDH7A1, ALDH8A1, ALDH9A1, ALDOA, ALDOC, ALG10B, ALG5, ALMS1, AMACR, AMD1, AMIGO1, AMPH, ANAPC1, ANGPTL4, ANKH, ANKRA2, ANKS1B, ANP32A, ANXA2, ANXA2R, ANXA4, AOPEP, AP1S2, AP1S3, AP3B1, APBB2, APEH, APMAP, APOE, ARAP1, AREL1, ARF1, ARF3, ARF4, ARF6, ARFIP1, ARG2, ARGLU1, ARHGAP15, ARHGDIA, ARHGDIB, ARHGEF10L, ARHGEF6, ARIH2, ARL4A, ARL4D, ARMC10, ARMCX3, ARPC1B, ARPC4, ARPP19, ARSB, ARSK, ASH1L, ASIC4, ASL, ASS1, ATF2, ATF3, ATF4, ATF6, ATM, ATP10B, ATP13A3, ATP1B3, ATP2A1, ATP2A3, ATP5F1C, ATP5F1E, ATP5IF1, ATP5MC1, ATP5PB, ATP5PD, ATP6AP2, ATP6V0C, ATP6V0E2, ATP6V1B1, ATP6V1B2, ATP6V1C1, ATP6V1E1, ATP6V1G2, ATP8A1, ATR, ATRX, ATXN7L3B, AURKA, AUTS2, B2M, B9D1, BACH1, BAD, BAG1, BAG4, BATF3, BAX, BAZ2A, BBC3, BBS4, BCAP31, BCKDHA, BCL2, BCL2L1, BCL2L11, BCL2L2, BDH2, BFAR, BHLHA15, BIRC2, BIRC5, BLCAP, BLM, BMAL1, BMPR1B, BNIP3, BNIP3L, BPGM, BRCA1, BRD4, BRD8, BRF2, BSCL2, BST2, BTAF1, BTBD10, BTRC, BUB1, C1GALT1C1, C1orf21, C3orf52, C8orf33, C9orf78, CABYR, CAD, CALM1, CALM2, CALR, CALU, CAMK2D, CAMKK2, CAND1, CARHSP1, CASP10, CASP3, CAT, CAV2, CBR3, CBX3, CBX4, CC2D1A, CCAR1, CCDC107, CCDC86, CCL18, CCN2, CCNA2, CCNB2, CCNE1, CCNF, CCNG2, CCNH, CCNT2, CCT3, CCT4, CCT5, CD151, CD207, CD22, CD33, CD47, CD58, CD63, CD74, CD83, CDC123, CDC14B, CDC20, CDC23, CDC25A, CDC26, CDC27, CDC37, CDC37L1, CDC42, CDC42BPA, CDC42BPG, CDC42EP2, CDC42EP4, CDC42EP5, CDC6, CDCA3, CDH11, CDH3, CDH8, CDIP1, CDK1, CDK16, CDK5R1, CDKL1, CDKN1A, CDKN1B, CDKN2A, CDKN2B, CDKN2C, CDKN3, CDT1, CEBPD, CENPF, CENPH, CENPL, CENPM, CENPP, CENPU, CEP164, CEP68, CFAP410, CFAP418, CFLAR, CHAF1A, CHCHD10, CHCHD3, CHCHD5, CHD3, CHD4, CHEK2, CHFR, CHN1, CHST15, CHUK, CIPC, CIRSR, CKAP5, CKB, CKS1B, CLCN3, CLIP2, CLMN, CLN3, CLN5, CLSTN1, CLTA, CMPK1, CNN2, CNOT6L, CNOT9, CNPY2, COA5, COG3, COG6, COIL, COL11A2, COL15A1, COL24A1, COL4A5, COL5A2, COL6A1, COL6A2, COL9A1, COL9A2, COLGALT1, COP1, COX7A2L, COX7B, COXFA4L2, CPAP, CPEB4, CPNE2, CPS1, CPSF1, CPT1C, CREB3L2, CREBBP, CRIM1, CRIP1, CRYAB, CSGALNACT2, CSK, CSNK2A2, CSRP1, CSTF1, CSTF2, CTBP2, CTDP1, CTDSP2, CTNNA3, CTNNB1, CTPS1, CTSA, CTSB, CTSD, CTSL, CTSO, CTTNBP2NL, CUL1, CWC22, CYB5R2, CYBB, DAB2, DAG1, DAXX, DBI, DBN1, DCLRE1B, DCPS, DCTN2, DCXR, DDIT3, DDOST, DDX23, DDX39A, DENND11, DENND5B, DEPTOR, DGKQ, DHFR, DHRS1, DHX58, DHX8, DHX9, DIABLO, DIAPH1, DIAPH2, DICER1, DIS3, DLC1, DLG5, DLGAP5, DMPK, DNAJA1, DNAJB2, DNAJC2, DNAJC27, DNAJC3, DNAJC6, DNMT1, DPH5, DPM1, DPM3, DRAP1, DROSHA, DSTYK, DTL, DUSP16, DUSP2, DUSP5, DUSP6, DVL3, DYNC1I1, DYRK2, DYRK4, DYSF, E2F1, E4F1, EBP, EDEM1, EDIL3, EEF1E1, EEF2, EFNA3, EFNB1, EGLN3, EGR1, EI24, EID2, EIF1AX, EIF2AK3, EIF3A, EIF3E, EIF3F, EIF3G, EIF3I, EIF3J, EIF4B, EIF4E, EIF4H, ELF1, ELK1, ELK3, ELL3, ELOA, ELOC, ELOVL2, EMG1, EMID1, EML2, EMP1, EMP3, ENC1, ENDOD1, ENDOG, ENG, ENO2, ENTREP3, EPB41L2, EPHA2, EPHX2, EPM2A, ERBB2, ERBB3, ERC1, ERCC1, ERCC4, ERCC5, ERN1, ERO1A, ESS2, ESYT1, ETV5, EXOSC4, EXOSC7, EXT1, EYA1, EZR, F11R, FAAH, FADD, FAM107B, FAM111A, FAM120A, FAM13A, FAM13B, FAM161A, FAM162A, FAM53B, FAM78A, FAM81A, FAM89B, FANCI, FARS2, FBL, FBN2, FBXL2, FBXO32, FBXO6, FBXO7, FBXW2, FCGR2A, FEM1B, FES, FGD4, FGF2, FGGY, FHL1, FHOD3, FIBP, FKBP4, FLOT1, FLRT3, FLT3LG, FN1, FNDC3A, FOXC1, FOXM1, FOXO3, FOXP2, FPGT, FRMD4B, FRY, FRYL, FSCN1, FST, FUS, FUT8, FXN, FXYD5, FYRD1, FZD1, FZD2, FZD5, FZD7, GABARAPL1, GABPA, GABRA2, GADD45A, GADD45G, GALNS, GALNT3, GALNT5, GALNT7, GAMT, GAPDH, GAS1, GAS2L1, GATM, GBA1, GBP2, GCLM, GCNT1, GDI1, GDI2, GDPD1, GEM, GET3, GET4, GFPT1, GFRA3, GGCX, GID4, GJB1, GK, GLA, GLCE, GLUD2, GM2A, GMDS, GMFB, GMNN, GNAI2, GNAI3, GNAL, GNB1, GNG2, GNG7, GNL3, GOLGA2, GOLGB1, GOSR2, GPAA1, GPC1, GPCPD1, GPD1, GPD1L, GPHN, GPLD1, GPM6A, GPR153, GPRC5B, GPSM3, GPX3, GPX4, GRIN2B, GRK3, GRK4, GRN, GSK3A, GSTM1, GTF2F2, GTF2H1, GTF2H2, GTF2H4, GTSE1, GYG1, H1-0, H1-1, H1-2, H2AC6, H2AX, H2AZ2, H2BC21, H2BC5, H3C1, H4C1, H4C12, H4C2, H4C3, HAGH, HAPLN3, HAUS5, HAX1, HBEGF, HCLS1, HDAC1, HDAC3, HDAC4, HDGF, HEG1, HESX1, HEXIM1, HEXIM2, HIC2, HIF1AN, HIPK1, HIVEP1, HIVEP2, HK1, HK2, HLA-C, HLA-DMA, HLA-DMB, HMGA1, HMGB1, HMGCR, HMMR, HNRNPA2B1, HNRNPA3, HNRNPL, HOMER1, HOMER3, HOOK3, HOXD3, HPRT1, HPSE, HRAS, HSBP1, HSD17B1, HSD17B11, HSP90AA1, HSP90AB1, HSPA13, HSPA14, HSPA1L, HSPA5, HSPD1, HSPE1, HUS1, HYAL1, HYLS1, IARS1, ICAM1, ICAM2, ID1, ID2, ID4, IDH1, IDH2, IDH3B, IDI1, IFI16, IFI27L1, IFI35, IFI6, IFIT5, IFITM2, IFNAR1, IFNGR2, IFT20, IFT57, IFT81, IGF1R, IGF2BP2, IGF2BP3, IGFBP5, IGFBP7, IGSF3, IKBKB, IKBKE, IKZF4, IL13RA1, IL16, IL18BP, IL4R, IL7R, ILRUN, IMPA2, INO80B, INPP4B, INPP5E, INSIG2, INTS11, INTS7, IQGAP1, IQSEC2, IRAK2, IRAK4, IRF2, IRF2BP2, IRF3, IRF7, IRS2, ISCA1, ITGA4, ITGA6, ITGA7, ITGBL1, ITPR1, ITPR3, IVD, JAG1, JAZF1, JDP2, JMJD1C, JPT1, JUN, JUND, KALRN, KANK2, KARS1, KAT2A, KAT2B, KBTBD11, KBTBD6, KCNC4, KCNJ10, KCNK1, KCNN4, KCNS3, KCTD12, KCTD9, KDELR3, KDM4B, KDM4C, KDM5C, KDM6A, KHSRP, KIAA0040, KIF11, KIF15, KIF23, KIF5B, KIFAP3, KIFC1, KITLG, KLF11, KLF5, KLF6, KLF9, KLHL24, KLHL36, KLHL5, KLRG1, KMO, KMT5B, KNL1, KNSTRN, KPNA2, KPNA3, KPNA6, KRAS, LAMA2, LAMB1, LAP3, LARGE1, LARP4, LATS1, LATS2, LBR, LCP1, LDHA, LDLR, LDLRAD4, LDLRAP1, LENG8, LGALS1, LGALS3, LGI2, LGR5, LIMA1, LIMCH1, LIPT1, LITAF, LMAN1, LMNB1, LOX, LPAR2, LPL, LPP, LRP1, LRP6, LRRC1, LRRC59, LSM4, LTA4H, LTB4R2, LTBP3, LUC7L3, LYN, MAD1L1, MAD2L2, MAF, MAGEA6, MAGED1, MAGEH1, MAGT1, MAL, MALT1, MAML1, MAN2A2, MAN2B2, MANBA, MAP1B, MAP1LC3B, MAP1S, MAP2K1, MAP2K2, MAP2K4, MAP3K1, MAP3K11, MAP3K12, MAP3K8, MAP4K1, MAP4K4, MAP9, MAPDA, MAPK10, MAPK13, MAPK14, MAPK3, MAPK4, MAPK7, MAPK8, MAPK8IP1, MAPK9, MAPKAPK3, MAPRE1, MAPT, MARCKS, MARK2, MAST2, MAVS, MBOAT7, MBP, MBTPS2, MCCC2, MCL1, MCM10, MCM2, MCM3, MCM5, MCM7, MDC1, MDFI, MDH1, MDM2, MECOM, MED11, MED18, MEF2C, MEF2D, MEGF8, MEST, MET, METTL1, METTL26, METTL27, MFSD11, MFSD2A, MGAT4A, MGAT4B, MGLL, MGST1, MGST3, MICB, MID1, MITF, MKI67, MKKS, MKRN1, MLF1, MLLT11, MLST8, MLXIP, MLYCD, MMD, MMP14, MMP15, MMP2, MOB1B, MOB3B, MOG, MOGS, MORF4L2, MPG, MPST, MPZL1, MR1, MRE11, MRM3, MRPL11, MRPL12, MRPL15, MRPL20, MRPL23, MRPL34, MRPL48, MRPL55, MRPL58, MRPS28, MSH6, MSMO1, MSRB2, MT1G, MT1X, MTA3, MTAP, MTCL2, MTERF3, MTHFD1L, MTHFS, MTIF2, MTMR4, MTMR9, MTOR, MTRR, MTX1, MX1, MXI1, MYB, MYBL1, MYC, MYCBP, MYL6, MYLIP, MYO16, MYO9B, N4BP1, NAA15, NAA60, NAB1, NADK2, NAGA, NAMPT, NAPRT, NARF, NARS1, NBEA, NBN, NCAPH2, NCBP2, NCK1, NCOA1, NCOR2, NDFIP2, NDRG1, NDUFA6, NDUFA9, NDUFC2, NDUFS2, NECAB3, NECAP2, NECTIN3, NEDD1, NEDD8, NEK2, NEK4, NEK7, NELFE, NES, NF1, NFATC1, NFIL3, NFKBIA, NFKBIB, NFKBIE, NFKBIZ, NFRKB, NFYA, NGLY1, NID1, NIN, NKD1, NKTR, NKX6-1, NLE1, NLGN1, NLN, NME3, NOD1, NOP56, NOTCH1, NOTCH2, NOTCH3, NOTCH4, NPAS2, NPC2, NPEPL1, NPL, NPM1, NPM2, NQO1, NR0B1, NR1H3, NR2C1, NR3C2, NR4A1, NR5A2, NRARP, NRAS, NRTN, NSF, NT5E, NTHL1, NTS, NUAK1, NUCB2, NUCKS1, NUDT1, NUDT11, NUDT2, NUDT21, NUDT4, NUP107, NUP133, NUP155, NUP214, NUP50, NUP54, NUP62, NUSAP1, OAZ2, OAZ3, OCLN, ODC1, OGA, OGDH, OLFML2A, OPCML, OPN3, OPTN, ORAI3, ORC5, ORMDL3, OSCP1, OSMR, P2RX5, PAICS, PAK2, PALM, PAM, PAPOLA, PARD6B, PARP1, PATJ, PBX3, PCBD1, PCCB, PCDH1, PCDH18, PCGF2, PCIF1, PCLAF, PCMT1, PCMTD2, PCNA, PCSK6, PCYT2, PDE4DIP, PDE7B, PDE8A, PDGFA, PDGFRA, PDIA2, PDIA6, PDK2, PDK3, PDLIM5, PDPN, PEG10, PERP, PEX11A, PEX26, PFAS, PFKL, PGM5, PHB1, PHC2, PHF1, PHGDH, PHKG2, PHLDA1, PHYH, PI4K2A, PIAS4, PIGB, PIGP, PIK3C3, PIK3CA, PIK3CB, PIK3CD, PIK3R1, PIK3R2, PIM1, PIM2, PIP4K2B, PIP5K1C, PIWIL4, PJA1, PKM, PLA2G4A, PLAAT3, PLAT, PLCB1, PLCE1, PLCG1, PLEKHA1, PLEKHA7, PLEKHO2, PLIN3, PLK1, PLOD1, PLOD2, PLOD3, PLP1, PLSCR1, PMAIP1, PMF1, PML, PMPCA, PNMA8A, PNP, POC1A, POLA1, POLA2, POLE2, POLQ, POLR1E, POLR1F, POLR2C, POLR2E, POLR2F, POLRMT, POP4, POP5, POSTN, POU2F1, POU3F2, POU6F1, PPARD, PPARGC1A, PPFIA4, PPIC, PPIF, PPM1G, PPOX, PPP1R10, PPP1R8, PPP1R9B, PPP2R1A, PPP2R1B, PPP2R5C, PPP3CA, PPP3R1, PPP5C, PRC1, PRDX2, PRIM1, PRIM2, PRKAB2, PRKACA, PRKACB, PRKAR1B, PRKAR2B, PRKCA, PRKCE, PRKCZ, PRKRA, PROCR, PROS1, PRP4K, PRPF18, PRPF40B, PRPS1, PRRC2B, PRRX1, PRSS12, PSEN1, PSIP1, PSMA4, PSMA5, PSMA6, PSMB1, PSMB2, PSMB3, PSMB4, PSMB6, PSMB7, PSMB9, PSMC3IP, PSMD1, PSMD11, PSMD12, PSMD13, PSMD2, PSMD5, PSMD6, PSMD8, PSMD9, PSME1, PSME2, PSPH, PTK2, PTN, PTPA, PTPN11, PTPN14, PTPN2, PTPN4, PTPRCAP, PTPRD, PTPRJ, PTPRM, PTTG1, PUDP, PXK, PYCR3, QKI, R3HDM2, RAB14, RAB32, RAB5C, RAB5IF, RABEP2, RAC1, RACGAP1, RAD1, RAD51AP1, RAF1, RALB, RALY, RAN, RAP1B, RAP2A, RAPGEF6, RAPGEFL1, RARB, RASA2, RASD1, RASGRP1, RB1, RBBP4, RBL1, RBM17, RBM39, RBM8A, RBMX, RBPJ, RCAN1, RCC1, RCHY1, RCN3, RDH11, REEP5, RERG, RETREG3, REXO2, RFC2, RFK, RGS2, RGS3, RHBDF1, RHEB, RHOA, RHOB, RHOBTB3, RHOT1, RIMKLA, RIPK1, RIPK2, RIPPLY3, RMI1, RNF11, RNF113A, RNF125, RNF19B, RNF4, RNF5, RNH1, RNPEP, RNPS1, ROCK2, RPA1, RPL18, RPL19, RPL22, RPL27A, RPL28, RPL3, RPL36AL, RPL38, RPL6, RPL7A, RPS11, RPS16, RPS19, RPS23, RPS24, RPS27A, RPS28, RPS29, RPS6KA3, RPS6KA4, RPS6KA5, RPS6KB1, RPS7, RREB1, RRM2, RRP12, RSRP1, RTN2, RXRG, RYBP, S100A11, S1PR2, SACS, SAE1, SAMHD1, SAP18, SAT1, SATB2, SBF2, SCAMP5, SCARB1, SCN1B, SCN9A, SCNN1D, SCRN1, SDC1, SDC4, SDCBP, SDF4, SDHAF3, SDHB, SEC23IP, SEC61A1, SEH1L, SELL, SEMA3C, SEMA4A, SEMA5A, SEMA6A, SERBP1, SERINC2, SERINC3, SERINC5, SERP1, SERPINA5, SERPINF1, SERPINH1, SERPINI1, SESN1, SF3B3, SFRP1, SFT2D1, SFXN4, SGCD, SGO2, SGPP1, SH2B2, SH3GL1, SHC1, SHC3, SHISAL1, SHOX2, SHROOM2, SHTN1, SIAH2, SIK1, SIK3, SIM2, SIRT5, SKIC8, SKP1, SKP2, SLC12A2, SLC12A4, SLC16A1, SLC16A2, SLC16A4, SLC19A1, SLC1A1, SLC20A1, SLC22A4, SLC23A2, SLC25A10, SLC25A3, SLC25A32, SLC26A4, SLC26A6, SLC2A1, SLC2A3, SLC30A4, SLC35D2, SLC35E2B, SLC38A1, SLC38A2, SLC38A3, SLC38A5, SLC39A1, SLC39A10, SLC39A14, SLC39A8, SLC3A2, SLC44A2, SLC46A3, SLC48A1, SLC5A3, SLC71A2, SLC7A6, SLIT2, SMAD2, SMAD3, SMAD5, SMARCC2, SMARCE1, SMC1A, SMCO4, SMG1, SMG6, SMYD3, SNN, SNRPB2, SNRPE, SNX2, SNX7, SOAT1, SOCS2, SOCS3, SOD1, SOD2, SORBS1, SORBS2, SORL1, SOS1, SOX12, SOX2, SOX4, SP1, SP110, SPARC, SPC24, SPHK2, SPON2, SPRED2, SPRY2, SPTAN1, SPTBN1, SPTBN2, SPTLC2, SQSTM1, SRC, SRF, SRGN, SRI, SRM, SRPK1, SRPRA, SRPX, SRSF1, SRSF11, SRSF2, SS18, SSH2, ST3GAL1, ST3GAL6, ST6GALNAC2, ST6GALNAC4, ST6GALNAC6, ST7, STAT1, STAT3, STC2, STK17B, STK24, STK33, STRAP, STX18, SUCO, SULF2, SUMF1, SUN2, SUOX, SUSD6, SWAP70, SYCE2, SYF2, SYN3, SYNCRIP, SYNE1, SYNE2, SYNJ1, SYNJ2, SYTL2, TAB2, TAB3, TACC1, TAF5L, TAF6, TAGLN, TAMM41, TAOK2, TAPBPL, TAX1BP3, TBC1D15, TBC1D8, TBCA, TBK1, TBX2, TCEAL9, TCERG1, TCF3, TCFL5, TCP1, TDRD7, TEAD4, TEP1, TEPSIN, TERF1, TGFA, TGFB2, TGFB3, TGFBR1, TGIF1, TGIF2, THBS1, THBS4, THOP1, TIAM1, TIAM2, TIGD1, TIGD4, TIMM10B, TIMM13, TIMM17A, TIMM17B, TIMM23, TIMP1, TIMP2, TIMP3, TIMP4, TIPIN, TJP1, TJP2, TK1, TLE2, TLE6, TLN1, TM2D2, TM4SF1, TMEM135, TMEM231, TMEM237, TMEM50A, TMEM50B, TMEM59, TMEM63A, TMPO, TMSB10, TMX1, TMX4, TNFRSF12A, TNFRSF1A, TNFRSF25, TNFSF10, TNKS, TNPO3, TNS2, TOM1L1, TOP2A, TOR1AIP1, TOR3A, TP53INP2, TPD52L1, TPI1, TPM1, TPM3, TPR, TPX2, TRA2A, TRAF1, TRAF2, TRAF5, TRAF6, TRAF7, TRAPPC10, TRAPPC2, TRIB3, TRIM16, TRIM27, TRIO, TRIP12, TRIP6, TRPM2, TRPS1, TRPV4, TSC1, TSC22D1, TSC22D2, TSG101, TSPAN8, TSR3, TST, TTLL11, TTLL12, TUBA1A, TUBA4A, TUBB2A, TUBE1, TUBG2, TULP3, TWSG1, TXNRD1, TYR, UACA, UBA52, UBA7, UBAP1, UBE2C, UBE2D2, UBE2D3, UBE2E3, UBE2H, UBE2K, UBE2L3, UBE2M, UBE2T, UBR2, UBR7, UCHL1, UCHL3, UCP2, UCP3, UFC1, UGCG, UGGT1, UGP2, UHMK1, UNC13B, UNKL, UPF1, UQCRB, UQCRC1, USP11, USP16, USP34, USP9X, VAPB, VAV2, VDAC1, VDR, VEGFA, VEGFB, VEZF1, VGLL3, VIM, VLDLR, VMP1, VPS37B, VPS37C, VPS72, VRK1, VWF, WAPL, WASF2, WASF3, WASL, WBP1L, WDFY1, WDHD1, WDR1, WDR53, WFS1, WIPF1, WIPI1, WIPI2, WWC1, WWC2, WWP1, WWTR1, XAB2, XBP1, XPO1, XRCC1, XRCC4, XRCC5, XRN2, XYLB, YIPF3, YIPF5, YKT6, YPEL2, YPEL5, YWHAB, YWHAH, YY1, ZBED5, ZBTB35, ZBTB45, ZC3HAV1L, ZCCHC24, ZDHHC13, ZFAND5, ZFP36L2, ZFX, ZHX2, ZKSCAN4, ZMAT1, ZMAT3, ZNF146, ZNF174, ZNF18, ZNF280D, ZNF318, ZNF322, ZNF354A, ZNF410, ZNF503, ZNF516, ZNF518B, ZNF526, ZNF559, ZNF583, ZNF623, ZNF649, ZNF675, ZNF805, ZNF93, ZRANB3, ZSCAN5A, ZZEF1
